Gene lists read by software from the paper's tables and supplementary files (Rummagene). Names were converted to human gene symbols, whatever the organism studied; row order is not kept.

Genes (6): OCA2, PHGDH, AHRR, GFI1, HDAC4, F2RL3
Column: 41467_2021_Article_22752.nxml--Gene
Caption: EWAS meta-analysis of 961**2**  Inverse-variance weighted fixed effects meta-analysis of EWAS with coffee consumptionP-valueAHRRF2RL3FLJ43663HDAC4GFI1PHGDH

Paper: PMC8121846
